Paper: PMC11892206
Source: Rummagene, which extracts columns of genes from supplementary tables. Genes are given as human symbols even where the study used another organism, and not in the table's order.

Column: 12864_2025_11426_MOESM1_ESM.docx-2-Gene_Name
Genes (8): GPX3, IL22RA2, STAT3, TLR9, SOD2, PTGS2, HGF, IL17A

Column: 12864_2025_11426_MOESM1_ESM.docx-4-NFKB_Network
Genes (13): AFAP1L2, C3, RBPJ, PLD4, NFATC1, P2RY2, ADAM17, RELB, ADAM8, ITGB2, PIK3CD, SIRPA, CAMK2B

Column: 12864_2025_11426_MOESM1_ESM.docx-6-IFNy_Network
Genes (22): SMPDL3B, SERPINB9, GPX4, HLA-DQA1, HLA-DQB1, CXCR3, HAVCR2, SBNO2, IL2RG, CTSS, HLA-DMA, STAT1, PLP1, HLA-DRB5, CIITA, IL18, TRPV2, SHARPIN, LILRB4, TLR8, IL18R1, HLA-DMB
